Paper: PMC7430912
Source: Rummagene, which extracts columns of genes from supplementary tables. Genes are given as human symbols even where the study used another organism, and not in the table's order.

Column: 12864_2020_6954_MOESM4_ESM.xlsx-3_DAY_DESR-Gene_Symbol
Caption: Additional file 4. Manually Curated DESR Gene Data (Cuffdiff2). DESR gene lists were manually curated and parsed into eleven functional categories using a literature search. Tabs: 3 Day DESR, 11 Day 1 WK DESR, 3 WK DESR: Manually curated spreadsheets for each time point, 3 days, 11 days/1 week, and 3 weeks, respectively, providing Cuffdiff2 data for each gene for tadpole SCI hindbrain (even numbered rows) and juvenile frog ONC (odd numbered rows). Column A, surgical condition; Columns B - N, relevant Cuffdiff2 data for each gene under each surgical condition (see Additional_File1_Differential_Expression_Analysis_by_Cuffdif.xlsm for abbreviations and column annotations). Gene symbols (Column B) in green and red were up-regulated and down-regulated, respectively, in successfully regenerative tissues relative to controls. Column O, primary functional category (NA, gene has not been assigned a human ortholog); Column P, secondary functional category, if relevant; Column Q, Manually curated notes, providing additional information on the expression behaviors of the other homeologs of this gene (even numbered rows), and a statement on the function of the gene that lead to its being placed in a particular functional category, followed by the literature reference supporting it
Genes (20): ACTA1, ACTC1, C9, CEACAM8, DDIT3, ECM1, EFEMP1, EIF5B, EPX, H2AC21, H4C12, HP1BP3, KRT6A, KRT75, LEP, MMP13, MMP2, RPLP1, SOCS3, SRSF2

Column: 12864_2020_6954_MOESM4_ESM.xlsx-11_DAY_1_WK_DESR-Gene_Symbol
Genes (215): ABCA2, ABCB1, ACAT2, ACSBG2, ACTL6A, AHCY, AHSA1, AK2, ANK1, ANKRD26, ANP32A, ANXA5, APOBEC3A, ARPC5, ATP5F1E, ATP6V1F, AURKB, B3GNT2, BCL6, C9, CARHSP1, CASP3, CASP9, CCDC136, CCN1, CCT4, CCT5, CDK18, CDK19, CEMIP2, CHRNG, CKAP2, CLCN2, CMPK1, CNNM2, COL14A1, COMT, COQ8A, CRABP2, CRMP1, CRYAB, CRYGB, CXCR4, CYB5A, CYB5R2, DAAM2, DBI, DCBLD2, DHCR7, DLL1, DOCK10, DOCK3, DYNLL2, DYNLT1, DYNLT5, ECI2, EEF1B2, EEF1G, EIF3I, ENPP2, ERBB4, ERG28, ERH, EZH2, FABP7, FADS1, FADS2, FBXO2, FCRL4, FHL3, FNDC7, FSCN1, FXYD1, GATD3, GCA, GLA, GNG3, GNG7, GNPDA2, GPD1L, GPT2, GRIK2, H2AC21, HBD, HBE1, HIGD1C, HMGCR, HMGN2, HMOX1, HSPA8, INSR, JARID2, KCNH5, KCNJ2, KCNN3, KDM7A, KIF20B, KIFC1, KPNA2, LEP, LSM5, LTA4H, LTF, LY9, LYPLA2, MAPK8, MBP, MCM6, MCM7, MEMO1, MINK1, MLLT11, MMP28, MRPS17, MS4A4A, MST1, MVK, MXRA8, MYCL, MYLK, NCAPH2, NCK2, NECTIN1, NHERF2, NIPA1, NKAIN1, NPM1, NSDHL, NUP43, NUTF2, OTOP3, PCDH1, PCDH10, PCLAF, PCNA, PDZD2, PFDN4, PLAT, PLCB4, PLK1, PLP1, PLPPR3, PPID, PPIH, PPP2R2A, PPT2, PRDX1, PRR12, PSMA3, PSMB5, PSMC1, PTPRB, RANBP1, RASGRP3, RBBP4, RFC5, ROCK2, RPL22L1, RPL27A, RPRM, RPS12, RRM2, RTKN2, SCARA3, SCRT2, SDCBP, SFXN2, SH3BGRL3, SLC25A1, SLC25A25, SLC38A4, SLC45A4, SLC5A3, SMARCA1, SMARCA5, SMC2, SNRPD3, SNRPF, SNRPN, SNX10, SOCS3, SOX11, SPC25, SSR3, ST8SIA4, SUZ12, SYCP2, SYDE2, TAGLN2, TGIF1, THOC7, TMEM14C, TMEM221, TMEM88, TMSB4X, TOMM5, TOP2A, TPX2, TTL, TUBA3D, TUBB, TUBB3, TXN, TXNIP, U2AF2, UBE2D4, UBLCP1, UCHL1, UGT8, UHRF2, UTP18, WDR77, YWHAB, YWHAQ, ZNRD2

Column: 12864_2020_6954_MOESM4_ESM.xlsx-3_WK_DESR-Gene_Symbol
Genes (14): A2M, ALDOA, CFH, EBF3, IFITM3, IRF8, LTF, MAPT, MEX3A, MST1, PLAT, PRPH, SLC44A2, SYT11

Column: 12864_2020_6954_MOESM7_ESM.xlsx-GENES_NOT_FOUND-Unnamed_1
Caption: Additional file 7. KEGG pathway analysis of the DESR gene lists revealed that 60% (69/115) of the Adipocytokine signaling pathway genes were differentially expressed in at least one tissue at one time point (p < 0.02). Tab. 1, Pathway: the Adipocytokine Signaling Pathway (obtained from KEGG) and the complete associated gene list; Tab. 2, Gene Expression Levels: Column B provides the list of genes and their synonyms that are in this KEGG pathway (the underlined name is the one provided in the figure in Tab. 1. Column C provides the gene symbol and tissue for each gene. ΔFPKM [log2(fold change), injury condition/control, Column D] for each differentially expressed gene in the pathway (115 genes, S & L homeologs listed separately), as well as for other isoforms for each gene. Columns D – L, the ΔFPKMs for each tissue at all three time points are listed. For significant changes, either by p or q (or both), and the raw FPKMs are listed in a cell comment for the ΔFPKMs. The meanings of the different color highlights is given in the legend at the top of the table. Tab. 3, Genes Not Found: is a list of 10 genes (including synonyms) from the KEGG adipocytokine signaling pathway that were not found in the Mayball annotations of the X. laevis transcriptome. Abbreviations are as in Additional_File1_Differential_Expression_Analysis_by_Cuffdif.xlsm
Genes (11): AGRP, AKT3, CPT1C, G6PC2, IRS4, LEPR, MAPK10, MAPK9, RXRB, STAT3, TNFRSF1B
